Paper: PMC11253002
Gene lists read by software from the paper's tables and supplementary files (Rummagene). Names were converted to human gene symbols, whatever the organism studied; row order is not kept.

Column: main.nxml-Table_7-Pathway
Genes (18): BCL9, CFLAR, FAS, HSPB1, KAT6B, MAP3K5, PAX3, PML, PYGO1, PYGO2, RASSF1, RFC2, RFC3, RFC5, RPA1, RPA2, SP100, USP7

Column: main.nxml-Table_7-Unnamed_3
Genes (17): ATRX, DAXX, ETS1, H3-3B, MECP2, MYH11, NUCLEOLIN, PML, PWP2, RASSF1, RPA1, RPA2, RPA3, SULT1A1, TEAD2, ZBED1, ZNF512B
